Gene lists read by software from the paper's tables and supplementary files (Rummagene). Names were converted to human gene symbols, whatever the organism studied; row order is not kept.

Genes (296): ACADVL, ACAT1, ACTN1, ACTN4, AHNAK, AK2, AK3, AKAP12, AKR1B1, ALDH1A1, ALDOA, ALYREF, ANPEP, ANXA2, ANXA4, ANXA5, ANXA6, APMAP, ARF3, ARF4, ARL1, ARL8B, ARPC2, ARPC5, ASPH, ATP1A1, ATP5F1A, ATP5F1B, ATP5F1D, ATP5ME, ATP5PD, ATP5PF, BAG2, BTF3L4, CALR, CALU, CANX, CAP1, CAV1, CAVIN1, CAVIN3, CBR1, CCT2, CCT3, CCT4, CCT5, CCT6A, CFL1, CFL2, CKAP4, CLIC1, CLIC4, CNN1, CNPY2, COX4I1, COX5A, CYB5A, CYB5B, CYB5R3, CYCS, DBI, DDOST, DPP4, DPYSL2, DPYSL3, DYNLRB1, EEF1A1, EEF1B2, EEF1D, EEF1G, EEF2, EHD1, EHD2, EIF4A1, EIF5A, ELOC, ENO1, ERLIN2, ERP29, ETFA, ETFB, FERMT2, FLNA, FLOT2, FSCN1, GANAB, GAPDH, GDI2, GLUD1, GNG12, GPI, GSN, GSTK1, GSTP1, H2AC4, H2AX, H2AZ1, H2BC11, H2BC12, H4C1, HADHA, HADHB, HBA1, HMGA2, HNRNPH1, HNRNPK, HSD17B10, HSD17B12, HSP90AA1, HSP90AB1, HSPA1B, HSPA2, HSPA5, HSPA8, HSPA9, HSPB1, HSPD1, HSPE1, HYOU1, IER3IP1, IFITM3, IKBIP, IMMT, IQGAP1, KRT18, LAMTOR1, LAMTOR3, LASP1, LDHA, LDHB, LGALS1, LMNB1, LRPAP1, LSM2, MACROH2A1, MAP4, MARCKS, MCFD2, MDH2, MLEC, MME, MSN, MTPN, MVP, MYH10, MYH9, MYL12B, MYL6, MYL9, MYO1C, MYOF, NAPA, NENF, NES, NIBAN2, NME1, NPM1, NT5E, OAT, P4HA1, P4HA2, P4HB, PARK7, PCBP1, PCYOX1, PDIA3, PDLIM1, PDLIM7, PEA15, PEBP1, PFN1, PGAM1, PGK1, PGRMC1, PGRMC2, PHB1, PHB2, PKM, PLEC, PLIN3, PLOD1, PPIB, PRDX1, PRDX2, PRDX3, PRDX6, PRKCSH, PSMA1, PSMA2, PSMA5, PSMA6, PSMA7, PSMB1, PSMB4, PSMC6, PSME1, RAB10, RAB11B, RAB14, RAB1A, RAB23, RAB5B, RAB5C, RAB6A, RAB7A, RACK1, RAN, RAP1B, RCN1, RCN2, RCN3, RPL10A, RPL23A, RPL26, RPL27, RPL6, RPL7, RPL9, RPLP2, RPN1, RPN2, RPS13, RPS14, RPS15, RPS15A, RPS16, RPS17, RPS18, RPS19, RPS2, RPS28, RPS3, RPS3A, RPS4X, RPS8, RPSA, RRAS, RRBP1, S100A11, S100A13, S100A4, SEC22B, SEPTIN11, SEPTIN2, SEPTIN7, SH3BGRL3, SND1, SOD2, SQOR, SRSF1, SSBP1, SSR4, STOM, TAGLN, TAGLN2, TCP1, TKT, TLN1, TMED9, TMEM43, TPI1, TPM1, TPM2, TPM4, TPT1, TUBA1B, TUBB, TUBB3, TUBB4B, TUBB6, TUFM, TXNDC12, TXNDC5, UBA1, UBE2L3, UBE2N, UBE2V1, UFM1, UGDH, VAMP2, VAMP3, VAT1, VCL, VCP, VDAC1, VDAC3, VIM, WDR1, XRCC5, XRCC6, YWHAB, YWHAE, YWHAG, YWHAH, YWHAQ, YWHAZ
Column: ACEL-24-e70127-s001.docx-11-Cell_passage

Paper: PMC12341781
